Paper: PMC9701047
Gene lists read by software from the paper's tables and supplementary files (Rummagene). Names were converted to human gene symbols, whatever the organism studied; row order is not kept.

Column: 12864_2022_8998_MOESM11_ESM.xls-Sheet1-Unnamed_1
Caption: genes involved in glycolysis/gluconeogenesis exhibited similar expression trends in both varieties (Fig. 6; Table S**10**)  Additional file 11: Table S10. The list of representative DEGs related to carbon metabolism (associated with energy production)
Genes (9): FBXO3, KLK15, ARHGEF1, GAPDH, CS, DLST, MDH2, AVP, A4GALT
